Paper: PMC11492478
Gene lists read by software from the paper's tables and supplementary files (Rummagene). Names were converted to human gene symbols, whatever the organism studied; row order is not kept.

Column: 12987_2024_581_MOESM10_ESM.xlsx-Table_S10-Unnamed_2
Genes (193): PGF, FGD2, ITGA4, CRISPLD2, SYTL1, C11orf96, IL1RAPL2, CAVIN3, CXCR4, COXFA4L2, ADARB2, ERMN, CEMIP, ACAP1, CARNS1, CSF3R, IRF8, SH3TC2, SLC38A5, C1QTNF1, P2RY13, KLK6, CLCA4, LHB, EVA1B, RGR, COL1A1, FFAR1, MYH11, SP8, SLC13A4, COL6A3, PVALB, LTBP2, CD200R1L, TAC3, ACTA2, PABPC4L, SST, ZC3H11B, EDN3, KLHDC7A, GFAP, TMEM125, CLDN5, CNDP1, C1QA, MYO5B, ABCA9, RELN, MYRF, CSF3, CD247, ITGAX, THBS1, CD22, COL4A1, SLC14A1, OPALIN, AKR1C2, OR2G6, CPAMD8, SRPX2, ENTREP1, NCOR2, CTXN2, C7, MOG, CYP1B1, AQP4, VIT, FOLH1, SLC6A12, SOD3, GJB6, LILRB1, CLEC7A, TAC1, VSIG4, MAG, CFH, SOX18, C1QB, CD40LG, GJC1, PRELP, SLC38A11, PAPLN, SLCO1C1, CALB2, GPR174, HBB, NKG7, CX3CR1, APBB1IP, ISLR, MS4A6A, CD34, RGS1, RIPOR3, VIP, CPB1, FBLN1, ANXA3, IFI27, FCGR1A, WNT16, STEAP4, SCGB1D2, HOXD1, TREM2, CNN1, C1QC, TMEM235, SHISA8, GZMB, HBA1, PRDM16, IRAG1, CD86, ETNPPL, NOTCH4, LHX6, PTH1R, P2RY10, KIT, FCMR, NPY, PRF1, CXCL14, NOTCH3, CD52, ANGPTL4, TLR2, NMU, GZMH, PLP1, GRIN2C, NIPAL4, FAM163A, SYK, FCGR3A, NDNF, COL3A1, GNLY, IFNG, ZNF98, ADAMTS14, TENT5C, SLC12A7, SLC5A11, IKZF3, CSAG1, EMX2, CHRNA2, MOBP, GNG11, ADGRV1, NKX6-2, CXCL6, S1PR5, SLC1A2, SLC39A12, GPER1, SDC4, HIGD1B, ASPN, FOXL2NB, S100A4, ST18, DES, CLIC1, FHL5, FOXF2, GIMAP7, CCL5, CSF1R, IFITM2, HBA2, GRPR, BBOX1, MEPE, CD3D, MFAP2, MT1G, ENTPD2, MLC1, MYL9, GJA1, FGFR3, EBF3, ADAM28, HIC1

Column: 12987_2024_581_MOESM10_ESM.xlsx-Table_S10-Unnamed_3
Genes (106): SP8, GNLY, S1PR5, MT1G, CNN1, CD40LG, FCGR1A, ADARB2, C1QC, MOG, FHL5, FOXF2, IFI27, HBB, CTXN2, MOBP, CLCA4, MYL9, NDNF, CD22, P2RY10, IFNG, CD247, WNT16, FGD2, CLIC1, MEPE, SCN2A, GRPR, ASPN, CD3D, ACAP1, KIT, CCL5, SDC4, IRF8, ABCA9, CSF3, CXCR4, RAB3IL1, LHX6, SRPX2, ZNF98, SYTL1, MAG, TLR2, SLC14A1, C1QA, IKZF3, EBF3, SMS, FCMR, MYO5B, HIC1, CEMIP, NIPAL4, EVA1B, CALB2, GRIK5, RGS1, TREM2, CD52, VIP, FFAR1, MFAP2, ISLR, NKG7, PTH1R, NCOR2, CNDP1, NPY, AQP4, OR2G6, CSAG1, CXCL6, NMU, CD86, SOX18, EDN3, KLK6, RELN, CSF3R, FGFR3, ACTA1, MYH11, P2RY13, IRAG1, MS4A6A, FBLN1, PGF, CD34, LTBP2, FABP9, MLC1, C1QB, VSIG4, GFAP, PRELP, GPER1, EMX2, FOLH1, RGR, ANXA3, MYRF, CSF1R, ST18
